Gene lists read by software from the paper's tables and supplementary files (Rummagene). Names were converted to human gene symbols, whatever the organism studied; row order is not kept.

Genes (398): ACTA1, ACTB, ACTN1, ACTN4, ACTR2, ACTR3, ADAMTSL1, AEBP1, AGRN, AHNAK, AHSA1, AHSG, AKAP12, ALB, ALCAM, ALDOA, ALDOC, ANGPTL4, ANXA1, ANXA2, ANXA5, APOA1, APOB, APOE, APOH, APP, ARCN1, ARHGAP1, ARHGDIA, ARPC2, ARPC4, ATRN, AXL, BASP1, BAX, BGN, BMP1, C3, CALD1, CALM1, CALML3, CALR, CALU, CAP1, CAPZA1, CAPZB, CAST, CCDC80, CCN1, CCN2, CCT2, CCT5, CD109, CD248, CD44, CD55, CDH11, CDH2, CDH6, CDV3, CFH, CFL1, CFL2, CKB, CLIC1, CLIC4, CLSTN1, CLTC, CLU, CNBP, CNN3, COMP, COTL1, CPE, CROCC, CSF1, CSPG4, CSRP1, CST3, CSTB, CTHRC1, CTSA, CTSB, CTSD, CTSZ, CYCS, DAG1, DBN1, DCN, DDAH1, DDAH2, DHX15, DKK3, DNAJB11, DPYSL2, DSP, DSTN, ECM1, EDIL3, EEF2, EFEMP1, EFEMP2, EIF6, EMILIN1, ENAH, ENO1, ENO2, ENO3, EXT1, F2, F5, FABP5, FBLN1, FBLN2, FBLN5, FBN1, FBN2, FKBP10, FLNA, FLNB, FLNC, FMOD, FN1, FSCN1, FSTL1, FTH1, FUS, GAA, GALNT2, GANAB, GAPDH, GAS6, GBE1, GDI1, GDI2, GGH, GIT1, GLO1, GLOD4, GOT1, GOT2, GPC1, GRN, GSN, GSTO1, GSTP1, HAGH, HAPLN1, HEXA, HEXB, HMGA1, HMGA2, HMGB1, HMGN1, HMGN2, HNRNPA1, HNRNPA3, HNRNPAB, HNRNPC, HNRNPD, HNRNPK, HSPA13, HSPA4, HSPA5, HSPA8, HSPB1, HSPG2, HTRA1, IGF2, IGFBP2, IGFBP4, IGFBP5, IGFBP6, IGFBP7, ILF2, INHBA, ISG15, ISLR, ITGB1, ITGBL1, ITIH2, JPT2, JUP, KRT1, KRT10, KRT14, KRT16, KRT17, KRT19, KRT2, KRT5, KRT78, LAMA2, LAMA4, LAMB1, LAMB2, LAMC1, LAMP1, LAMP2, LASP1, LDHA, LDHB, LDLR, LGALS1, LGALS3, LMAN2, LMNA, LOX, LOXL1, LOXL2, LRP1, LRRC17, LTBP1, LTBP4, LTF, LUM, MAMDC2, MANBA, MAP4, MARCKS, MARCKSL1, MDH1, MDH2, METRNL, MFGE8, MGAT1, MIF, MMP2, MRC2, MSN, MXRA8, MYDGF, MYH9, MYL6, NBL1, NHLRC2, NIBAN2, NID1, NID2, NME1, NPC2, NPEPPS, NPM1, NRP1, NTM, NUCB1, NUCKS1, NUCLEOLIN, OAF, OGN, OLFML3, OTUB1, PAM, PAMR1, PAPPA, PARK7, PCOLCE, PDIA3, PDIA4, PDIA5, PDIA6, PDLIM5, PEBP1, PFN1, PGAM1, PGD, PGK1, PGLS, PKM, PLBD2, PLD3, PLEC, PLOD1, PLOD2, PLOD3, PLS3, PLSCR3, PLTP, PLXDC2, PPIA, PPIB, PPT1, PRDX1, PRDX2, PRDX3, PRDX4, PRDX5, PRDX6, PRKCSH, PRSS1, PRSS23, PSAP, PSAT1, PSMA1, PSMA2, PSMA3, PSMA4, PSMA5, PSMA6, PSMA7, PSMB1, PSMB5, PSMB6, PSMB7, PSME1, PTGDS, PTGFRN, PTK7, PTX3, PXDN, QSOX1, RAB15, RACK1, RAN, RBMX, RBP4, RCN1, RCN3, RNH1, RPL12, RPL29, RPLP0, RPLP2, RPS16, RPS20, RPS3, RPS5, RSU1, RTN4, SDC4, SDCBP, SDF4, SEPTIN11, SEPTIN9, SERBP1, SERPINB8, SERPINC1, SERPINE1, SERPINE2, SERPINF1, SERPING1, SERPINH1, SET, SFPQ, SNRPD1, SOD1, SPARC, SPON2, SPTAN1, SPTBN1, SRPX, STIP1, STMN1, STMN2, TAGLN, TAGLN2, TALDO1, TF, TFG, TFPI, TGFBI, THBS1, TIMP1, TIMP2, TKT, TLN1, TPI1, TPM2, TPM3, TPM4, TPT1, TRIOBP, TUFM, TWF2, TXN, TXNDC17, TXNDC5, TXNRD1, UCHL1, UGP2, VASN, VASP, VCAM1, VCAN, VCL, VCP, VIM, VNN1, WARS1, WDR1, WNK1, YBX1, YWHAB, YWHAE, YWHAG, YWHAQ, YWHAZ, ZYX
Column: 13041_2022_983_MOESM6_ESM.xls-Common_proteins-Protein_list
Caption: and human cell samples (Fig. 5b, 400 common protein names listed in Additional file **6**)  Additional file 6: Table S3. Common secreted proteins in HBVSMC-CM and MBVSMC-CM

Paper: PMC9710182
